Paper: PMC9857127
Gene lists read by software from the paper's tables and supplementary files (Rummagene). Names were converted to human gene symbols, whatever the organism studied; row order is not kept.

Column: VMS3-9-326-s001.docx-0-Primers_siRNA_namea
Caption: TABLE S1 Primer and siRNA sequences used in this studyFIGURE S1 Expression changes of TBX2 after siRNA transfection  Click here for additional data file
Genes (10): BAX, BCL2, CDK1, CDK2, CDK4, CDK6, HAS2, PTGS2, PTX3, TBX2
